Source: Rummagene, which extracts columns of genes from supplementary tables. Genes are given as human symbols even where the study used another organism, and not in the table's order.

Genes (5): ARPC2, KRT8, PDIA6, SERBP1, VPS35
Column: 41523_2021_Article_257.nxml--Name
Caption: the candidate proteins, identified in the mouse, had relevance to survival in human breast cancer**1**  Homology and function of selected antigensVPS35ARPC2SERBP1KRT8PDIA6

Paper: PMC8113561
